Paper: PMC5817383
Gene lists read by software from the paper's tables and supplementary files (Rummagene). Names were converted to human gene symbols, whatever the organism studied; row order is not kept.

Column: Table2.xlsx-Sheet1-E3_Ligase_Gene
Caption: to neurological disorders that include neurodegeneration, neurodevelopmental disorders, and intellectual disability (Hegde and Upadhya, **2**)  List of E3 ubiquitin ligases mutated in rare neurological disorders (RNDs)  Click here for additional data file
Genes (43): BRCA1, BTBD9, CCNF, CRBN, CUL3, CUL4B, FBXO38, FBXO42, FBXW11, HACE1, HUWE1, KCTD7, KLHL15, KLHL17, LRSAM1, MID2, NEDD4L, NSD2, PEX10, RAPSN, RHOBTB2, RNF112, RNF125, RNF168, RNF170, RNF213, SIAH1, STUB1, TOPORS, TRAF3, TRIM2, TRIM32, TRIM36, TRIM8, TULP4, UBE3B, UBE3C, UBR4, UBR5, VPS11, ZBTB20, ZBTB24, ZBTB7A

Column: Table1.xlsx-Sheet1-Unnamed_1
Caption: to neurological disorders that include neurodegeneration, neurodevelopmental disorders, and intellectual disability (Hegde and Upadhya, 20**1**)  List of E3 ubiquitin ligases mutated in common neurological disorders (CNDs)  Click here for additional data file
Genes (36): BFAR, BRCA1, BTBD9, CBLB, CUL3, CUL5, CUL7, FBXL13, FBXL7, FBXO10, FBXO31, FBXO33, FBXO40, HECW2, HERC1, HERC2, HUWE1, KLHL13, KLHL24, LRSAM1, MIB1, MKRN3, PRKN, SOCS1, TRIM22, TRIM33, TRIM47, TRIM5, TRIM65, TRIP12, TTC3, UBE3B, UBE3C, UBE4A, UBR7, ZBTB46
